Paper: PMC5844730 (part 2 of 2)
Gene lists read by software from the paper's tables and supplementary files (Rummagene). Names were converted to human gene symbols, whatever the organism studied; row order is not kept.

Column: oncotarget-09-12079-s003.xlsx-BHP7-13-Unnamed_3
Caption: is much less than the number of proteins (488) identified in the depleted sample (**Supplementary Table 3B**)
Genes (823): GGCT, ADPRS, DNAJC10, COPB1, LRP1, ITM2B, TXNDC5, CORO1C, IPO7, DPP7, LGMN, EIF6, UGGT1, PROCR, SLC3A2, CD82, MATN3, ANG, YWHAH, IQGAP1, CALU, IGFBP6, ITGAV, MANBA, GAA, YWHAG, ECI1, CCT2, RAB8A, DSG2, ISOC1, HDGF, MAPRE1, FAM20C, PSMA5, TOR1B, FKBP9, IFI30, TATDN1, SERPINA1, GDI1, HRNR, CTSC, NRP2, B4GALT4, POLR2H, KRT33B, FUCA1, RPLP2, HSPD1, NSFL1C, PLXNB2, CEP55, IGFBP3, PCMT1, TRHDE, SLC39A10, COL6A2, GM2A, SRM, ERP44, TMEM132A, HARS1, EXT1, ALCAM, NT5DC1, IMPA1, PDIA4, KRT83, PSAP, PTGFRN, MAT2B, RAN, UBE2N, PDGFC, HADH, CTSB, NAXE, UBE2I, SEMA7A, DDAH1, C1QBP, CFL2, PTPRK, HSPG2, TLN1, CA12, PSMB1, PLS3, PSMA2, OLFML2B, GLUD1, PLOD3, GART, GLO1, MYH9, PNP, PSPH, VTN, PTPRD, AHNAK, HSPA1A, KRT6A, ANP32B, HMGB2, HK1, MRC2, TGFBI, MARCKS, KRT18, MAN1A2, DDX21, RBBP4, COPB2, MELTF, CCN2, MACROH2A1, BSG, CARS1, COL7A1, SPRR1A, CFL1, EIF5A, G3BP1, SPARC, GSN, SOD2, SEMA4B, MGAT2, SMS, TPT1, PSMA4, H4C1, UBE2V2, AXL, TIMP1, PABPC4, HEXB, ATRN, SLC7A5, MYL12A, LTBP3, SDF4, HSP90AA1, COL18A1, COL6A1, FDPS, EIF2S3B, ARPC4, FGFR4, HSP90AB1, BROX, RAB5C, CAPRIN1, SDC4, PROS1, MGAT5, VCP, HNRNPF, OLFML2A, PXDN, SEMA6B, CAND1, RRAS2, MATN2, CALR, VASN, NIBAN2, PCSK9, SRSF1, CTSD, ACP1, ALDH9A1, PRPF19, P4HB, GRB2, KRT9, PSMA6, PTPRS, VCL, TGM2, GSR, ABHD10, CPPED1, BASP1, PSMD12, ANXA6, LUM, ATP5F1A, TSPAN4, PCBP1, TALDO1, PCDHGA10, JUP, DCBLD2, KRT16, FAM20B, PUDP, EFNA5, LRRFIP1, CPQ, GCNT1, EIF4A1, AGA, DSP, CSE1L, GDI2, CD151, LFNG, SLC25A6, ERP29, CALM1, METRNL, HACD3, GSS, CDH4, NUCLEOLIN, FLG, STC1, TXNL1, MGAT1, TUBA1B, GPI, MAPK1, CHST3, LOXL2, PPIF, HPRT1, MAN2A1, GNPDA1, FBN2, ARHGDIA, PRSS23, PTPRF, YWHAE, ANXA4, IDH1, CNPY2, PRDX2, LGALS1, DPP3, APEX1, SIAE, APP, PTPA, WDR1, PLAU, RNASET2, BMP1, LTBP4, NECTIN2, GNS, FUBP1, PARK7, RPSA, CDCP1, MAGOHB, WARS1, NME1, ACTN1, FAM3C, ANXA11, THRAP3, HNRNPA1, ERO1A, RDX, PSMB8, PRDX4, ETF1, QPRT, B4GALNT1, EIF1AX, HNRNPCL1, PARP1, ADAM9, PGM2, GNB1, GALNT6, MFGE8, GAS6, SGCE, NT5E, FSCN1, VPS35, BPNT2, HSPA5, HNRNPK, GSTP1, KRT5, ACO1, GOLM1, MYL6, EIF3B, VEGFA, NUDC, CACYBP, ACLY, NDST1, TCP1, RO60, PSMA7, PPP3CA, ILF2, KRT10, ACOT13, PDGFA, TFPI, EIF3C, MAN1B1, ACTB, EIF3I, TGFB1, B4GALT1, EPRS1, PTK7, SLC1A5, HMGB1, SERPINE1, EFEMP1, PSMB3, COL5A1, FLNB, DCD, TPM4, CALB2, PITPNB, NEO1, ERAP1, KRT80, SDCBP, SNRPD2, CLSTN1, EEF2, CRTAP, PEBP1, PA2G4, CAD, AK2, SIL1, IGSF3, SMARCC1, CST3, XRCC5, BAX, DNAJC9, PDCD6IP, AKR1A1, KRT77, IGF2R, PSMB4, NAA50, LOXL4, MINPP1, HLA-C, MTAP, PGM1, ERAP2, COL12A1, GSTO1, RPL22, IL6, JMJD8, PLEC, CD81, PSME3, YWHAB, CRKL, UBE2L3, HNRNPU, SPOCK1, CTSL, CNDP2, TIPRL, PFN1, GAPDH, F11R, CRYZ, VIM, UCHL3, TPR, FAH, SCRN1, MAN2B1, CANX, PSMD3, APEH, TAGLN2, TXNRD1, MFAP2, ITGA3, CYRIB, GLRX3, KRT6C, PAFAH1B3, HSPA13, YTHDF2, LMNB2, KRT14, PLD3, EXT2, LXN, CANT1, GOT2, KRT2, PDIA3, MVP, NAE1, TP53I3, RAB2A, NUCB1, CLU, VPS26A, GMFB, LAMP1, DAG1, AKR1B1, EIF4G1, CLSTN3, MGAT4B, LAMA5, IL1RAP, RAB11A, MYDGF, CAPZB, CRK, PLAT, NID2, PEA15, DHX16, RUVBL1, MAMDC2, ATP5F1B, GPC1, PPT1, PSMD6, SORD, LACTB2, ANXA1, SIRPA, B3GAT3, RPLP0, TOP2B, TINAGL1, LDHA, CAP1, CCN1, FUCA2, TXNDC12, FN1, KRT1, PURB, ABHD14B, ENO2, SERPINC1, HSPA9, CCT7, USP14, PAM, SORT1, DLD, ACTR2, HNRNPL, AHCY, HNRNPD, NUDT21, RPL11, ELAVL1, ECM1, IGFBP4, PPIA, LMNA, ACY1, U2AF2, GGH, PGK1, CD44, GDF15, DNPEP, HNRNPH1, GFRA1, SF3B3, AHSG, RPS27A, CHST14, COTL1, KPRP, TGOLN2, TIMP2, CTSZ, OAF, PSAT1, HNRNPA2B1, PSMB2, PSMD13, G6PD, FABP5, CLEC11A, TPM3, DKK3, ADAMTSL1, C3, EEF1G, AGRN, B2M, COPS4, PTX3, MMP2, HSPA8, SSBP1, GANAB, CD109, NLN, ECH1, PSMB7, PRDX1, SERPINB6, ATP6V1A, PPP2R1A, FLG2, PTGR1, IPO9, SERPINB1, DDB1, COPS3, KRT36, SEMA3C, EEF1A1, LAMC2, NNMT, CCT3, UNC5C, PRDX3, PSMD2, ADAM10, KRT17, THBS1, UBA1, APLP2, TPP1, TPI1, PDIA5, CLN5, TBCA, TSPAN14, NME2, STC2, LIF, TGFB2, PVR, SRPX, RPS16, NME3, QSOX1, CTSA, UBE2K, HTRA1, GPRC5C, FH, ILF3, PRKCSH, RNH1, GOT1, FBN1, HLA-A, ANXA5, VCAN, CPSF6, EZR, CCDC80, FSTL1, GALNS, CSF1, IGFBP7, PSME2, EPHA2, BLVRB, GBA1, RAP1A, PRMT1, RNPEP, TLL2, PYGB, LAMB2, MANF, CAPG, CYCS, RPS3, EFHD2, FTL, EIF3L, LDLR, CAT, HMOX1, NRDC, ANP32A, ARPC2, RNASE4, BCAT1, TENM4, CLIC1, HSPA4, GALNT10, XRCC6, ARCN1, RACK1, SIRPB1, SFPQ, FAT1, HSP90B1, PRDX6, PPIB, PSMA1, PTMA, SOD1, LMNB1, MSN, COL5A2, C5, PRCP, IPO5, COL4A1, PEPD, CLTC, RHOA, ADAM15, ENO1, HAVCR1, BTD, PLTP, PLG, RPL12, NOMO1, SPTBN1, HAPLN3, AMBP, PSMA3, SERPINB7, GALNT7, RAD23B, PSME1, DPP4, CRIM1, CS, BLMH, PGLS, PDIA6, CLDN1, ACTN4, HPCA, PLOD1, PSMB6, NPM1, NACA, CD9, GNA13, RMDN1, FKBP4, OTUB1, BLVRA, CDH2, NUMA1, SUMO2, PCNA, ARPC5, KARS1, PKM, LGALS3BP, TUBB, CAB39, NLGN1, RUVBL2, PGD, CCT8, UCHL1, MET, NUDCD1, SEPTIN7, AIFM1, NPEPPS, SRI, SET, CAPZA1, CHRDL1, SLITRK5, AHSA1, VPS29, PGAM1, CEMIP2, HIBCH, PRNP, FBLN1, PTBP1, C4A, TARS1, RAD23A, NRP1, CFH, SEC23A, MCAM, NIF3L1, HSPH1, POLR2E, TSN, TCN2, ROBO1, GCNT3, SPTAN1, SERBP1, ANXA2, ADSS2, FTH1, PRMT5, FLNA, P3H1, EML2, SLC16A3, ITGA5, KRT82, ULBP2, KRT8, DHX9, HEBP1, NPC2, ATP6AP2, TUBB4B, SUPT16H, PSMD7, SEMA5A, ME1, CLIC4, CNBP, PYGL, SERPINH1, RCN1, ACTR3, PLOD2, PSMB5, EFEMP2, PABPC1, TNFSF9, LTF, TFRC, EIF4A2, BAG2, DUT, YBX1, TNPO1, DDX6, PDGFD, MMP1, LNPEP, ADAMTS1, MMP9, ESYT1, LRRN4, FSTL3, ARPC3, F5, COPE, CDH6, NID1, BCAM, LTBP2, GLA, FASN, EIF3F, RPS2, MDH2, GRN, DNAJB11, GBP1, THOP1, TNC, NCAM1, LAMB1, RPL27, CPN1, LTA4H, LDHB, H2AC7, ALDOA, EPDR1, SYNCRIP, PCOLCE2, KRT7, TOR3A, CPE, A2M, MDH1, OSCAR, HEXA, TKT, PSMD5, VAPA, ITGB1, GBE1, YWHAQ, NUDT5, FLNC, ALDOC, DSC2, GLOD4, CHID1, FUS, EXTL2, KRT31, MBTPS1, LMAN2, DPYSL3, KPNB1, ADAMTS12, ALB, COPA, OLA1, RBM8A, YWHAZ, GALNT2, LAMB3, COL4A2, LAMC1, IGSF8, EFNA1, UGP2

Column: oncotarget-09-12079-s005.xlsx-2105_secreted_proteins-Unnamed_3
Caption: a total of 2105 proteins that served as our dataset for PTC biomarker selection (**Supplementary Table 5A**)
Genes (2082): LACTB2, PSME2, TRMT1, CNPY2, ACAA1, CNBP, IGF2R, ARGLU1, ETF1, WARS1, AIMP1, HNRNPF, ECH1, GAA, XPOT, MVD, UROD, RPS14, CPN1, PPP5C, CUL2, COASY, ADGRL2, ALDH3A1, RRM1, GCN1, HPCA, THUMPD1, RPL29, GLA, PXDN, SEPTIN10, PIP, PPIF, PPP1R7, DSG2, DDX17, ST13, TRA2A, MELTF, IFITM1, PICALM, C1R, UCHL5, AP2A2, SRM, GALNT7, COLEC12, IGFBP6, ATP5F1C, TXN, DHRS7B, CIRBP, ATP6AP2, SPRR2A, PGM1, KRT31, IQGAP1, HNRNPM, USP9X, LUM, GNAI3, AASDHPPT, CAPG, P4HA1, KARS1, IDH2, PLPBP, PAICS, AXL, DDX5, ALAD, ATP5MG, SLC25A13, NUTF2, H3-4, PSPH, ATP1B3, RPN2, B2M, C5, RAB5C, TUBB2A, FUCA2, RPL23A, PSMA7, SDHA, PDGFRB, RHOA, YBX3, DDB1, TRAPPC4, SND1, RPL18A, OAT, TGM2, CCAR2, PBK, SGPL1, CRYZL1, VASP, PDGFC, EXOSC2, MAP1B, LAMB3, EFNA1, AHSA1, CUL4B, PACSIN2, UBE2V2, TMX1, MRPS5, HNRNPDL, PKM, QNG1, PSMC2, CALM1, ACTL6A, GM2A, TXNDC5, TOP2B, CEMIP2, DDAH1, OSTF1, KPNA4, GOLGA7, SRPX, PDIA5, NUDCD2, MGAT5, MGP, BCS1L, TEX10, KTN1, HNRNPH3, TENM2, SIL1, BCAP29, CS, EIF4G2, DDX3X, EMILIN1, FLNB, HLA-A, KRT14, CDH13, SLC25A6, CSTB, RPS8, SLC44A1, RPP30, KRT4, FAM180A, WNT5B, PAFAH1B3, ABCE1, CAB39, TUBB3, EFTUD2, TCP1, FAH, PDHB, TBL3, PTMA, TARDBP, SF3A3, TP53I3, RTN4, FSTL1, CARM1, HSD17B12, BASP1, RPL11, PDGFRA, LSM2, HADHA, DNPEP, MOB3A, GALNT10, MATN2, UMPS, GANAB, RPL24, NCDN, GOT2, SERPINB6, HDLBP, EMD, PPP2R2A, SRSF6, GSTK1, ANXA1, ERLIN2, TMX2, RPL9, PSMA3, OXSR1, SLC25A10, CD109, PPP3CA, SLC2A1, COL16A1, ARIH1, RPS15A, MAT2A, EIF3A, BCAT1, BPGM, FH, TBCB, PRPF8, RFC4, IGF2, COPZ1, COL5A2, ISG15, MCM7, SYNJ2BP, GNAS, PSMB3, EIF3I, PYGB, RPL7A, PRMT5, ARPC2, AIP, LUC7L2, SLC25A12, MACROH2A1, SRSF7, RCC2, RPL19, PSMA6, PPP6C, TECR, GMPS, IGF2BP3, VAMP3, ABRAXAS2, NIBAN2, NQO1, SNRNP40, STMN1, RAB8B, DDX27, ANP32E, GBE1, STRAP, HDAC2, TIPRL, VCAN, PNP, H1-10, CXCL12, YTHDF1, EFEMP2, PLAT, ADAMTS1, TK1, ANXA4, GTPBP4, GSN, COL18A1, RPS21, SNRPA, MGAT4B, ERAP2, TPR, IPO5, RPL27A, PSMG3, RPA2, F11R, TUBB, DNMT1, HMGCL, CALD1, MAPRE1, PCDHGC3, RPS25, HNRNPD, NDUFA5, PPIL3, DEK, RPS17, ADAR, PLAU, PIGK, GSTM1, SDF4, YWHAB, PGAM4, RPS5, CPQ, ITGA2, PMPCA, ACTB, EIF4A3, HSD17B10, TSPAN4, RUVBL2, BAG5, COPE, CIAO1, CYCS, HYPK, NDUFB5, EXOSC8, ECPAS, KIF23, DPP4, VBP1, WDR82, TATDN1, TNPO3, UBA3, HSP90B1, POLR2E, SEC23B, UBA2, S100A11, CALU, LMAN2, IPO9, RAB1A, LONP1, UGGT1, HNRNPU, RAB11B, THBS1, FGF2, RPL4, PLOD2, RBBP4, KRT3, HSPA1A, TSN, EEF1B2, RPL35, DCTN2, KRT16, PES1, HK1, MAN2B1, NAA38, BRAT1, SVEP1, PSMA4, ATL3, UBE2L3, PSMB2, PSMG1, LMNB1, IARS2, APMAP, RAB18, SRRT, FKBP3, LXN, MRPS27, NLN, NONO, GPX8, FHL3, YBX1, HARS1, KPNA2, NDUFS3, IMPDH2, TCEAL3, TPT1, FAM20B, H1-0, CAVIN1, SNU13, SRSF9, HNRNPA3, KIFBP, PDIA4, LOXL1, TLN1, KPLCE, BPNT1, ARL8B, VARS1, SSB, PRNP, SF3B6, HPRT1, HNRNPUL2, HNRNPA1, LYPLA1, RPL36A, HSPA9, RNASE4, PSMD6, GMPPA, FKBP4, LRRN4, LRRC47, RAD1, PEA15, OSTC, IGBP1, POLR2C, ASNS, NIPSNAP2, RPS24, CHST14, NXN, PPP6R3, ITPA, MYO1B, KRT80, PSMD2, RAB14, SMU1, LGMN, NDST1, FERMT2, NSDHL, DARS2, HSPA13, RPL10A, PIGS, P4HA2, MAP1A, ALDOC, MYOF, NAP1L4, SDHB, THBS2, SF1, RBM25, GDF15, CSE1L, KPNA1, EIF2B5, HSPA4, FHL2, PRPF19, TUBA3C, LAMA5, DENR, GNG12, SEC63, PTPRF, RNPS1, FKBP7, GCNT1, TOR3A, PRKDC, SGTA, ACIN1, PPP1CB, AK3, TXNDC12, CRISPLD1, B4GALNT1, HBA1, APP, SLC3A2, TXNDC17, IFI30, MAPK1, GINS2, QDPR, SFXN3, NCBP1, LANCL1, DLAT, CRYZ, LANCL2, SPON2, ACTR3, NFU1, APOL2, MYADM, BAX, NRDC, NME1, NPC2, FSTL3, LTBP1, CCDC47, ICMT, COX5A, LUC7L3, SEPTIN7, HSPH1, ATP1B1, PAK1IP1, YPEL5, PLA2G4A, JMJD8, ITGB5, GRHPR, CALB2, EIF4G1, ACTR2, FLOT1, PSMC1, TKT, FARSB, BLVRB, HMOX1, ALDH7A1, NRP1, MRI1, RPS28, CBX5, TPP1, RBM8A, SEC22B, THOC3, ATP6V1B2, MAMDC2, TMEM33, CKAP5, GINS3, VDAC2, ADAM10, ATP5F1B, POLR1C, COL7A1, PPIA, ROBO1, RPS15, ELMO2, CTNND1, ASS1, SFRP1, CDH11, SUPT16H, FBN2, NOP10, CDH6, EFEMP1, CLPX, GRB2, SLIRP, PFDN2, L3HYPDH, COPS3, PSMD7, TIMP3, FAM20C, GOT1, C3, DDX39A, PPP4C, ADSS2, PDLIM1, CPE, IDI1, GUK1, HADH, ARPC5, LOXL2, ARL2, VPS33B, BZW2, VPS29, XRCC6, PSMD14, SERPINH1, VPS37B, RNPEP, SCAMP3, FGFR4, PRKAR1A, EDF1, STC1, CBFB, LAMP2, SNRPD1, XPO5, RSL1D1, PLXDC2, PFKP, NECTIN2, DNM1L, GIPC1, NID1, C11orf68, LAMC1, EIF2B4, QSOX2, NOP56, PDGFD, METRNL, PRPF6, DPM1, KRT18, HACD3, KRT10, RNASET2, MATR3, PRDX2, COL4A1, RPP40, CYP20A1, SF3A1, BCAP31, EEF1A1, AP1G1, SPR, PBDC1, TXLNA, ERGIC1, MGST1, ITGA3, HM13, THOP1, ECI1, SYNCRIP, EEF1D, IPO7, RNH1, SUB1, S100A16, CCDC80, PRDX1, CCT2, APEX1, RIDA, DNAJC10, MAN1A1, IL1RAP, NDUFB4, RAB6A, CPOX, RPL32, PTGES2, OGDH, MFAP2, DYNC1I2, NAPA, LCMT1, TIMP1, ITM2B, NUDT5, MCAM, ATIC, SACM1L, RPS3A, SIRPA, CFL2, SDC4, PRDX4, PLXNB2, FEN1, RPL13, KRT36, MMP14, MRPL43, KRT7, YIPF5, BUB3, HAT1, SRP54, DIAPH1, JUP, KCTD5, GFRA1, PMM2, PTX3, SF3B1, UBE2I, OLFML2A, AKR1A1, NSFL1C, TMEM132A, FN1, RPL23, ARMC8, ENO1, PNPT1, CCT6A, PDAP1, LDHA, PGM2, GNAI2, MANBA, ULBP2, MYG1, COPB1, PCOLCE, TMED9, F5, DRG2, FUNDC2, GPRC5C, MLEC, RPL5, RBMX, UBA1, ATP5ME, MTPN, COPB2, HRNR, MBTPS1, UGDH, FBLN5, FLG2, RAN, RAB11A, PCMT1, MRPS7, LAMB1, KHDRBS1, GOLM1, NUP88, PTPN1, EMC2, KRT83, AP2S1, DRG1, RAB21, CD151, EIF3D, SNRNP200, GALC, COL6A1, RPL38, MDH2, ZPR1, GATD3, COQ6, ECHS1, ATP5MK, PSMD11, TXNRD1, ACSF2, HNRNPL, LDHB, AIMP2, ANPEP, CBX3, CD44, ARHGDIA, PSMB8, TIGAR, ACTR1A, TXNL1, DHX15, RPS18, RDX, HNRNPK, PHB1, COPS6, PSMC6, NUDC, RRAS, GSTO1, CPNE1, SPOCK1, RAP1GDS1, EMC3, PLAA, KLC1, COX5B, DHX16, H2BC3, SCP2, HADHB, SMARCD2, ARIH2, SLC25A3, ALG1, SEC23A, NUCLEOLIN, NAGK, BTD, U2AF2, NDUFB10, DAG1, UBLCP1, PAFAH1B2, SBDS, HNRNPC, S100A9, PFDN4, VIM, HSPA5, RPL34, RRBP1, RPS4X, EIF2B1, KRT6A, HSPD1, CBX1, YKT6, PPA1, RAB32, MARCKSL1, BLVRA, CZIB, TACO1, RAB5A, PCNA, TRIM16, AGA, CYFIP1, CCT7, MGAT2, PITPNB, LDLR, ACAA2, DNAJC9, TTC1, PTBP1, ALDOA, FBN1, RPS16, UCHL1, ACOT13, PSMA1, MRC2, GLB1, ASPSCR1, HEXB, TLL2, LIPA, MEMO1, CAVIN3, EXT1, ANKH, CCT5, VPS25, ACOT7, B3GAT3, NAA15, MCM5, PIN1, FASN, EHD1, SHMT2, NAA50, CRTAP, DCXR, VAPA, DPP9, ERO1A, GLS, HMGA1, PRMT1, ADAMTS12, IGFBP4, UBE2M, GMFB, ITGAV, CSF1, HSPBP1, XYLT1, SNRPD3, FLG, CAPNS1, CD81, DHX9, IDH1, KRT77, LRP1, ARPC3, GDI1, PARK7, CST3, ATG7, OPA1, TOMM40, RECQL, PSMC4, CPSF6, ECI2, DDOST, KIF5B, HSPE1, ENAH, CTHRC1, HEBP1, CCT4, PLOD1, ADH5, MRGPRF, SERPINF1, OLFML2B, FLNC, NIT2, CD82, PLIN3, PFN2, RPLP0, AMBP, AHCY, EIF3H, YARS1, DLST, PDCD6IP, MMP9, RDH11, HNRNPCL1, TFG, AARS1, RPL28, BCAS2, SLC1A5, PRSS23, MAP2K1, PAF1, PRPS1, PSMG2, PFAS, PPA2, CTPS1, CTNNA1, TUBA1A, CORO1B, RAB8A, TGFB1, SMPD1, NSUN2, DSTN, RFC2, MMP2, USP7, MYH9, SPTBN1, RPS7, GCLM, PSMD12, CLU, DDTL, FTL, SORD, SRP14, MRPL48, NCEH1, CLSTN3, RABL3, RPL36, EIF2AK2, NAXE, DCTN1, SEC61A1, IGSF3, RRAS2, RPL8, UBE2N, CHCHD3, CLN5, ECM1, CDIPT, RALB, PGD, ELAVL1, CBR1, CARS1, CA12, EIF6, SEMA3C, OLFML3, LFNG, MRPS15, UBQLN2, SERPINI1, S100A13, ADPRS, SRPX2, RPL26, OSGEP, PTPA, GET3, PPIB, TSNAX, PODN, ATRN, HIBADH, S100A6, ELOC, UAP1, MAN2A1, GAR1, COL1A2, MRPL2, COTL1, AIFM1, CCT3, TUFM, GPC1, UBE2S, TSLIG3B, H1-5, SERPINC1, ABHD10, BPNT2, PPIL1, CANT1, CSDE1, TPM4, SAE1, MFGE8, ZW10, PDGFA, LOXL4, CRABP2, PPP2R1A, COPS7B, ARPC1B, ALCAM, IGF2BP1, DCD, USO1, BANF1, MGST3, EIF2B2, KPNB1, MACROH2A2, MFAP4, PIN4, BAG6, ELOVL1, PSMB1, CYC1, MSH2, LAMP1, CYRIB, RPIA, ADAM15, STOML2, MRPL46, THOC5, H1-2, ACADVL, EIF4A2, ATP5PB, EIF3M, YWHAZ, DECR2, TPM3, SSU72, HLA-C, SRP19, IDH3B, MAN1B1, RAP1A, RPRD1B, HNRNPA0, EIF5B, PSAP, NPM1, AKR1B1, CRIP1, WDR77, SPCS2, CD59, SMC1A, STIP1, COL1A1, TIMM50, TFRC, PRDX5, THG1L, TMEM14C, DPYSL2, RAB10, ZMPSTE24, TTYH3, MRPL9, GCNT3, AKR7A2, DTD1, TMX3, FKBP10, ALDH2, RPS12, HSPG2, LSM4, GPS1, NIPSNAP3A, BCCIP, PLTP, DCBLD2, TUBB6, COX6C, EZR, MCM4, COL8A1, PCSK9, COL6A3, PROCR, RANGAP1, SERPINA1, NID2, MCTS1, IGFBP3, NMNAT1, DNAJC8, EIF2S1, MSN, ITGBL1, PDCD5, VAPB, TOP2A, PA2G4, AK2, DYNC1H1, CAND1, CTSA, USP14, EIF1AX, RAC1, C4A, MRPL28, FLII, HDAC1, WDR12, NUBP2, ARF4, FDPS, MCM2, UPP1, RPS27A, PAM, PSME1, ENG, PSME3, ADAMTSL1, HSDL2, GLIPR2, PSMD3, NLGN4X, SEC11A, SLITRK5, DYNC1LI1, MRRF, NANS, GFM1, LTBP4, UNC45A, SLC16A3, GSR, PPM1G, ATP6V0D1, PGM3, CAPZA2, HSPB1, RALY, GNA11, RAD23A, SRP68, PPT1, CPVL, RBBP5, CEP55, STXBP1, CANX, FAT1, HDGF, SLC16A1, SF3B4, DNAJB1, ADSL, GCDH, P4HB, S100A8, PSMD1, MYDGF, ETFB, IVD, CMSS1, HNRNPA2B1, DARS1, SETD7, RPL12, VDAC3, EXOSC6, HMGB2, PLG, YWHAH, GLG1, PTPRK, PVR, USP39, PWP1, GNB2, KPRP, SAR1B, FBL, EFNA5, DAD1, ILF2, LRPPRC, TOMM70, SERPINE2, COMT, LBR, STOM, SUMO2, CHRDL1, LAMC2, CTNNB1, SLC39A10, FUCA1, VASN, COX4I1, PRKAR2A, CDH2, FAM120A, MAGOHB, NCLN, KRT78, TSLIG3A, ENPP2, ECSIT, MOGS, COLGALT1, GAS6, MCM3, CWF19L1, COPG1, GRPEL1, RBM3, TPD52L2, NOP58, CD9, CPT1A, GART, VEGFC, IPO4, STAT3, TCN2, HINT1, CAPN2, EFHD2, SLC7A5, NDUFS1, GLO1, TGFB2, BLMH, DBI, ANG, TRHDE, PCDHGA10, EMC8, SMC3, EXOSC5, ACTN1, PLEC, GALNT2, COL5A1, SPTLC1, ATP6V1H, RPL7, TWF2, CFH, LGALS7, UQCRFS1, SF3A2, CSNK1A1, SSBP1, NAA10, FLRT2, C1QBP, LTBP3, MIF, GSS, EIF3G, PARP1, AGRN, TARS1, RBM4, SEMA7A, SPARC, MRPS23, ELL2, THY1, XRCC5, S100A7, MPC2, SEC13, ACY1, QPCT, HAVCR1, ARCN1, ALDH3A2, CRK, NUMA1, EMG1, RBM39, RO60, KRT6C, GPX1, RPL30, SMARCA5, KRT1, NT5DC1, SELENOF, GGCT, ACSL3, DYNLL1, IKBIP, ADK, HNRNPH1, CSTF3, TBL2, COPS4, KRT5, AFP, CSNK2A1, RPL10, DHPS, TRAPPC1, CHLSN, DDX21, EGFR, MBOAT7, RMDN1, CNN2, WDR18, COL12A1, BAG2, LMNA, SUCLG1, MGAT1, H4C1, PHF5A, EIF2S3B, RAB5B, FAU, OAF, GBP1, POLDIP2, PRPSAP2, TOP1, TOR1B, IARS1, HMGB3, HSP90AB1, RAB34, SFXN1, ABCA13, FARSA, CDCP1, PCBP1, TPI1, PSMC3, FTO, TRPV2, RPN1, PEBP1, CTSC, ENO2, HEXA, ILF3, BROX, CARHSP1, RPL15, RPL6, CAPRIN1, SLC25A11, TIAL1, UQCRC1, GLOD4, PIR, PITPNA, SRSF2, YWHAE, PITHD1, EXOC8, MYBBP1A, VEGFA, PCNP, LASP1, GNPDA1, MCM6, AKR1B10, S100A10, YTHDF2, GFPT1, BOLA2, LIMS1, ERLIN1, BCAM, SNX6, PFDN5, TPBG, SEPHS1, TP53RK, FAF2, CSPG4, FMNL2, CLEC11A, CSNK2A2, PFKL, ENPP1, ISLR, OTUB1, GNB1, NCAM1, NDRG1, FAM3C, VCL, DNAJC3, ARHGAP1, LSM6, EIF2A, ACTN4, RRAGC, REXO2, TWF1, KRT8, NT5C2, PGLS, PPAT, PRDX3, NSF, SORT1, NT5E, CLTB, PTPN11, ERH, SEMA5A, S100A4, RTCA, CAMK2D, CAPN1, RP2, PRCP, STUB1, PAPSS2, PGAM1, ELAC2, DKK1, LSM3, MRTO4, PSMA5, PSMD9, MACF1, ENOPH1, TNC, GBA1, GREM1, DCPS, DSP, TOMM20, CRKL, TUBG1, GSTM3, ABCD3, EIF3C, RPL13A, LRRC59, SNRPD2, ATP6V1E1, SRSF3, VCP, MAP2K2, PGRMC2, FSCN1, BSG, SNRPF, AHSG, WDR5, MRPL1, ACYP1, KRT2, ATP2A2, MRPL20, SERPINB8, SELENOH, NLGN1, ITGA6, RPS20, OSCAR, DKK3, CD63, IDH3A, CAT, CPNE3, LMAN1, CCN1, RTRAF, SERPINE1, EPRS1, TFPI, NUP155, HAPLN3, EIF3J, G3BP2, TRMT6, NAE1, PSMD13, PARVA, CMPK1, HNRNPR, NUP160, PRDX6, DYNC1LI2, MARCKS, PEF1, ANXA2, CDC73, PSMD8, CNDP2, HNRNPAB, SMARCC1, POFUT1, DKC1, H2AC7, VAT1, SEC24C, DPP7, IMPA1, STC2, TGOLN2, RSU1, CAP1, PTGR1, NUDT21, PTPRD, COL23A1, P3H1, PYCR3, PYCR2, PDIA6, TFAM, NCAPG, NASP, PABPC1, CLIC1, EVA1B, CTSD, CDK6, SOD2, GALNT6, ARPC4, HMGA2, NUP85, SARNP, SET, YARS2, SH3BGRL, SERPINB7, EIF2S2, BZW1, MMP7, TINAGL1, FKBP2, GDI2, DHRS4, HMGB1, TNPO1, ANGPT1, EPHA2, EFNB1, GOLIM4, ANP32B, EEF2, TRIP13, UCHL3, CTSZ, CDK5RAP3, SEC31A, CKAP4, MAN1A2, TMED10, OLA1, SPTAN1, DYNLRB1, LTBP2, PRKCSH, ANXA7, ABHD14B, RPS3, ESD, THRAP3, H2AZ2, SLC25A24, RACK1, MRPL38, MMS19, KPNA3, CYB5R1, POLR2H, AIDA, SAMM50, COPA, ACADM, LAS1L, PFN1, HSD17B4, KRT82, API5, SEC61B, HSP90AA1, NARS1, RPL3, HMGCS1, RCN3, GLRX3, HNRNPUL1, AP1B1, GAPDH, PHB2, DDX6, IL6, ADAM9, MANF, EIF3B, EIF3L, RPS27, TALDO1, PSMB4, SF3B3, TOR1A, SH3BGRL3, CLSTN2, RPL35A, TMEM165, PEX11B, DBNL, G6PD, B3GALT6, CHID1, DDX1, RAB23, XPO7, LOX, SLC25A5, CNP, RCC1, NAP1L1, PPP2CA, RPS11, RPSA, HMCN1, TMPO, ACP1, CAD, NPEPPS, ARPC1A, CCN2, SPRR1A, NMT1, PDXK, LNPEP, NOP16, ETFA, PDIA3, MATN3, APLP2, FAHD1, TSPAN14, DTYMK, TIMP2, CFL1, XPO1, ACO1, RTCB, EIF5, PDHA1, DDX18, CAPZB, SRI, AK1, PROS1, CAV1, B4GALT4, TAGLN2, NUCKS1, LGALS3BP, SCRN1, FKBP9, PCBP2, CLTC, B4GALT1, LARS1, PSMB7, SRPRB, SIGMAR1, ACAT1, CHTOP, TOR1AIP1, CUL3, FUS, PABPC4, NUCB1, PUF60, SUN1, EHD2, EXTL2, VDAC1, RPL18, PGRMC1, SGCE, FUBP1, ITGA5, USP5, TRIM28, EIF2S3, UGP2, TBCA, UQCRC2, PTK7, ACLY, RAD50, SMC2, ATP6V1D, GNAI1, ANXA5, CLDN1, FBLN1, XPNPEP1, NRP2, AEBP1, TBL1XR1, CHST3, HIBCH, GCLC, COPS7A, NIF3L1, RFC3, SOD1, PSMD5, CHAF1B, VPS35, STX4, EPHB2, STAT1, VRK1, TMEM43, CISD1, KRT33B, RCN2, VTN, SEPTIN11, COL10A1, TMED1, NUDCD1, HINT2, ANP32A, LAMA1, HTRA1, DSC2, TRNT1, RRP9, PLOD3, NCSTN, RPL22, GPD2, MINPP1, CASP3, SETD3, OXCT1, IGFBP5, FTH1, MYL6, SKIC8, ME1, MRGBP, ECE1, DDAH2, DRAP1, EPHX1, LAP3, SUN2, FBXL18, ATAD3A, AGO1, GGH, METAP2, ALDH1B1, PTGFRN, ACAT2, PURB, DNAJA2, PNPO, DCK, H6PD, ATP6V1A, ISOC1, CKB, RAE1, PURA, GNS, ANXA6, NLE1, MET, SFPQ, CUL1, EML2, FBXO22, HP1BP3, MMP3, DPYSL3, GNA13, CCT8, G3BP1, PHGDH, ESYT1, CORO1A, AP2A1, CUTC, RAB2A, ELOB, FABP5, HYOU1, ALDH18A1, KRT85, IGSF8, CISD2, PAM16, EMC1, SEMA4B, KYAT3, DPH5, LAMB2, RAD23B, SEC24D, DNAJA1, RANBP1, AP1M1, EXOSC4, ANKFY1, CORO1C, ERP29, NOMO1, ERAP1, HBB, SEPTIN9, RPL17, EHD4, DPP3, MAT2B, KRT76, PCK2, MESD, ALDH16A1, RPL14, ALB, DSG1, DNM2, TOMM34, IDE, IRGQ, TPM2, ACAD9, APOBEC3A, AP2M1, ILK, CALR, GSTT2, PYGL, PCSK5, NIP7, ACTR10, SCFD1, CDC37, EIF3K, UNC5C, NAMPT, PFKM, CAP2, SERBP1, PAFAH1B1, ARF1, FUT8, LGALS3, GSTP1, ATP5F1A, CDH4, APEH, AGPS, BMP1, SLC25A1, RAB13, PSMA2, PYCR1, PUDP, RPS23, MOB1B, COPS2, CNN3, NNMT, BRIX1, TPP2, KRT86, DNAJC7, PREP, RARS1, MDH1, MTHFD1, IMMT, CTSB, IGFBP7, INTS14, PLD3, CNPY4, MTAP, CSTA, COL6A2, EIF3F, RPS9, TSKU, HSPA8, SSR1, STXBP3, CLIC4, AKR1C1, GRN, PTPRS, EIF4A1, CYB5R3, FASTKD4, NDUFA7, NUDT16L1, WDR36, GPI, BGN, EIF5A, CPPED1, DLD, EEF1G, RAB35, PPP1CA, PGK1, PSMB6, QPRT, RPS2, SNRPB, PCOLCE2, COPS5, ARPC5L, PLS3, GALE, RTN3, CASP14, TNFSF9, PSAT1, RBBP7, MYL12A, GLMN, SMS, UBE2K, RBM14, PDCD6, TUBA1B, CTSL, SNX1, NFS1, NPTX2, ALDH9A1, NCKAP1, TBCE, COL4A2, DERA, COL3A1, TYMS, ITGB1, MMP1, SLC1A4, RPLP2, BCAT2, METTL1, CBS, PPP3R1, ACO2, RPF2, RAB7A, CNOT9, DNAJB4, BRCC3, GPNMB, A2M, EMC6, KRT13, RPS13, ANXA11, LRRFIP1, EIF3E, RPL21, AP2B1, AHNAK, WDR1, MVP, CALML5, LETM1, FLNA, TBCD, TES, THOC1, KRT9, SIAE, CACYBP, LIF, LAMA4, NCAPD2, NDUFS2, SNRNP70, EXT2, NOLC1, GALNS, RPA1, RCN1, KHSRP, FAF1, SSRP1, TIMM44, POLR2G, NDUFA13, ERP44, DECR1, LTA4H, CUTA, IMP4, RPS19, PGP, SEH1L, ATP1A1, TENM4, CSNK2B, PRKACA, DUSP3, PSMB5, TUBA4A, CRIM1, FAM234A, RPL31, CAPZA1, RUVBL1, YWHAQ, GSPT1, DUT, NME2, RPS26, TUBB4B, EPDR1, GLUD1, AARSD1, TRA2B, SIRPB1, DNAAF5, SRP72, TNFAIP6, LGALS1, MYO1C, SNX12, POSTN, NEO1, VPS26A, YWHAG, PSMC5, MMP13, TRAP1, PTCD3, ITIH2, NME3, TCERG1, TGFBI, SERPINB1, PEPD, CYTL1, ABCB7, PPME1, LMNB2, QSOX1, SDCBP, RPS6, RPL27, KRT17, SEMA6B, GRWD1, NACA, SNRPA1, BUD31, CLSTN1, LTF, DNAJB11, SUCLG2, SRSF1, U2AF1, OGFOD1

Column: oncotarget-09-12079-s005.xlsx-7_candidate_proteins_LGALS3-Unnamed_3
Caption: a total of 2105 proteins that served as our dataset for PTC biomarker selection (**Supplementary Table 5A**)
Genes (8): NPC2, DPP4, GPNMB, LGALS3, SH3BGRL3, CTSC, ERAP2, AGRN

Column: oncotarget-09-12079.nxml--Swiss-Prot
Caption: To search for PTC-specific biomarkers, the 191 proteins (Figure **3**)  List of seven high-potential candidate proteins for PTC biomarkersNPC2CTSCAGRNGPNMBDPP4ERAP2SH3BGRL3
Genes (5): GPNMB, ERAP2, DPP4, AGRN, NPC2

Column: oncotarget-09-12079.nxml--Protein_Name
Caption: To search for PTC-specific biomarkers, the 191 proteins (Figure **3**)  List of seven high-potential candidate proteins for PTC biomarkersNPC2CTSCAGRNGPNMBDPP4ERAP2SH3BGRL3
Genes (7): ERAP2, NPC2, CTSC, AGRN, GPNMB, DPP4, SH3BGRL3

Column: oncotarget-09-12079-s008.xlsx-sheet_1-Unnamed_3
Caption: fluid proteome dataset (537 proteins), we found 303 proteins commonly detected in both datasets (**Supplementary Table 9**)
Genes (294): PLG, PYCARD, AK2, LGALS3BP, AMBP, ARPC1B, P4HB, VCP, PGAM1, PGD, TTR, VCL, SH3BGRL3, ACTR3, GLIPR2, GLUL, MPO, NPC2, RPL22, APCS, FN1, PCYOX1, PRDX6, NID2, FGB, PSMA7, ACTB, C4BPA, FGA, AHSG, PGLYRP2, AGT, SFN, KNG1, COL18A1, PGK1, AGRN, A2M, GSS, S100A6, DSP, SLC4A1, EEF1G, ENO1, PRDX3, A1BG, CFH, CAT, CFI, SERPINF1, GNPDA1, APOA2, ANXA1, CCT4, RTN4RL2, HSP90AA1, CTSL, ERAP2, HPRT1, H1-3, TUBB4B, PNP, VWF, PCMT1, JUP, H4C1, PSME1, HBB, CFL1, SPTA1, SERPINB6, GDI2, ARPC2, IGSF1, ARPC4, PRKCSH, THBS1, CSTB, AOC3, GC, FBP1, SH3BGRL, CTSC, APOA1, PSMA4, LUM, GRB2, ARPC3, ADPRS, HPX, LDHA, PGLS, YWHAZ, MDH2, COL6A3, APEH, HBA1, QSOX1, ITIH2, AGA, SSBP1, SDCBP, LHPP, AKR1B1, SERPINA3, GPI, ITIH1, LMAN2, TBCA, KCTD12, SERPING1, FH, YWHAQ, TNXB, GSTM3, RPLP0, PRDX2, TALDO1, COL1A1, POSTN, ANXA7, PCOLCE, SOD1, AFM, GFUS, NAXE, MSN, CDH1, LTF, TUBA1B, GPX3, LDHB, CAPG, ITIH4, CTSB, APOB, PPIB, PSMA6, APOE, FLNA, BASP1, TXN, PTPA, RPL12, LYZ, HSPA8, PDIA4, ANXA5, CAPZA1, CTSS, LAMP2, NPEPPS, MDH1, PROS1, APOD, PDIA3, SERPINA1, COPZ1, ARF4, SELENBP1, PSME2, C9, CLU, S100A4, DDT, GPNMB, B4GALT1, ORM1, PARK7, YWHAE, ALAD, LTA4H, GSN, YWHAB, HSP90AB1, COL1A2, COMP, EEF2, HSPG2, MYDGF, C1QC, SERPINB1, LMNA, FAM3C, BTD, CALM1, EEF1A1, S100A8, ALDH1A1, C4B, PSMB4, PRDX1, CTSZ, LBP, KRT18, BPGM, BLVRB, ACY1, F13A1, CFHR1, VIM, EFEMP1, LMNB1, CAP1, GSTP1, ANXA4, C3, CTSH, PEPD, LGALS3, HSPA5, GGCT, AZGP1, TPM4, ICAM1, CA2, VTN, TPI1, KRT1, ANXA2, GAPDH, IDH1, APOA4, MIF, SERPIND1, FBLN1, RPSA, HBD, TG, AHCY, PON1, CPPED1, PPIA, TKT, LCP1, HBG1, APOH, ACTN1, C4A, CLIC1, ACTN4, LAMP1, PKM, PDIA6, CP, UGP2, AKR1A1, GSR, ISLR, CA1, YWHAG, JCHAIN, TF, PSMA3, SOD2, LAP3, C5, PSMA5, FAH, GSTO1, PEBP1, HBG2, ALB, CYCS, F2, GLOD4, ERP29, CTSD, HP, LRG1, S100A9, TSN, GOT1, SERPINC1, ARHGDIB, TUBB, CALR, CLTC, STOM, ALDOA, TGFBI, CFB, HRG, SOD3, PFN1, ANXA6, PSAP, CBR1, FGG, C8G, C1S, ORM2, S100A11, CAPN1
